Paper: PMC12450887
Source: Rummagene, which extracts columns of genes from supplementary tables. Genes are given as human symbols even where the study used another organism, and not in the table's order.

Column: fcell-13-1603068.nxml-TABLE_1-Regulatory_protein
Genes (9): WTAP, YTHDF3, YTHDF2, RBM15, ALKBH5, YTHDC2, YTHDC1, METTL14, ZC3H13
